Paper: PMC2467432
Source: Rummagene, which extracts columns of genes from supplementary tables. Genes are given as human symbols even where the study used another organism, and not in the table's order.

Column: 1471-2407-8-152.nxml--Gene_tested
Caption: In order to further characterize the cell lines, we performed somatic mutation analysis of TP5**3**  Mutations status of the new EOC cell linesSomaticTP53KRASBRAFMicrosatellite Instablility (MSI)GermlineBRCA1BRCA2
Genes (5): BRAF, BRCA1, BRCA2, KRAS, TP53
